Paper: PMC11708302
Gene lists read by software from the paper's tables and supplementary files (Rummagene). Names were converted to human gene symbols, whatever the organism studied; row order is not kept.

Column: 12864_2024_11180_MOESM1_ESM.xlsx-Table_S4-Unnamed_1
Genes (12): STAT1 CYP11A1 SLC27A1 FSHR SQLE IFIH1 HSD3B1 DHCR7 IL18 MICU3 DDX4 CYP19A1
